Paper: PMC12158068
Gene lists read by software from the paper's tables and supplementary files (Rummagene). Names were converted to human gene symbols, whatever the organism studied; row order is not kept.

Column: crc-25-0107.nxml-Table_2-Unnamed_2
Genes (19): CA12, FOXA3, MUC6, C2CD4B, NQO1, CREB3L4, TRIM24, CPN1, PGLYRP1, ETV5, CREB3L1, MGST2, CD44, ERN2, WFDC2, SPDEF, GALE, TSPAN1, AGR2
